Paper: PMC11165015
Source: Rummagene, which extracts columns of genes from supplementary tables. Genes are given as human symbols even where the study used another organism, and not in the table's order.

Column: 41598_2024_63146_MOESM1_ESM.docx-0-Gene
Genes (16): KLHL40 CXCL11 PTGS2 IL18 IL6 ICAM1 CD40 FBXO32 CXCL10 CCL4 KLHL41 CCL2 CXCL2 LIF IL27 CXCL3
